Gene lists read by software from the paper's tables and supplementary files (Rummagene). Names were converted to human gene symbols, whatever the organism studied; row order is not kept.

Genes (18): APOA1, COPS5, CSK, CTNNB1, CYLD, FST, HIF1A, INSR, KDM5A, MED30, NCSTN, NDRG1, PITX2, PTPRJ, RB1, RICTOR, SLC4A1, WNT3A
Column: Table_4.xlsx-Sheet1-Upstream_Regulator
Caption: GSVA enrichment scores of gen2 MEGENA modules ( **Supplementary Table 4**)  Click here for additional data file

Genes (506): ABCA1, ABCA5, ABCB7, ABCG2, ABI1, ABTB3, ACKR5, ACOT13, ACOT2, ACSF2, ACTA2, ADAM22, ADAM9, ADAT3, ADGRG6, AGAP2, AIFM3, AIMP2, AKNA, ALDH3B1, ALG3, ALPL, AMOT, AMT, AP1S3, AP2S1, AQP3, ARFGAP3, ARHGAP26, ARHGAP5, ARHGDIA, ARHGEF38, ARL15, ARL4C, ARMCX2, ARMCX6, ARPC1B, ARPC3, ARPC5, ARRDC4, ARSJ, ART3, ART4, ASAP2, ASCL2, ATF3, ATF4, ATG101, ATP10A, ATP8B1, AVPI1, BABAM2, BAX, BCL2L11, BGN, BHLHE40, BMPR1A, BMX, BOC, BOK, BOLA2, BOP1, CADM4, CALHM5, CALM1, CALM2, CALML3, CAPG, CAPZB, CAVIN3, CCDC68, CCND1, CCSER2, CD14, CDC42EP3, CDK4, CDK5, CDON, CDS1, CEBPB, CELF2, CEP85L, CERS6, CGNL1, CHMP5, CHPT1, CIAO2B, CIB1, CKAP4, CLCN3, CLCN7, CLN3, CMBL, CMTM3, CNN2, CNOT9, CNTN1, COL8A1, COPE, COPS7A, COPZ1, CPB2, CPEB4, CPNE3, CPT2, CREBRF, CRTAP, CSRP1, CSTB, CTPS1, CTSO, CTSW, CUEDC2, CX3CL1, CXCL14, CXCR4, DAPK2, DAPP1, DBN1, DCAF15, DCTN3, DDAH1, DDAH2, DDX28, DEFB1, DEFB123, DEFB129, DIO1, DNAI3, DOP1A, DPAGT1, DPEP1, DPP4, DTNBP1, DUSP23, DUSP5, EDN1, EDNRA, EFEMP2, EFHD2, EGF, EGR1, EGR2, EHBP1L1, EHD3, EHF, EIF2S2, EIF5A, EMP1, EMP3, ENG, ENHO, ENPEP, EPHX2, ETHE1, ETNK1, FAM81A, FBLIM1, FBXO3, FBXO8, FIBP, FKBP10, FOLH1, FOS, FOSB, FRZB, FSTL1, GADD45B, GCNT4, GDF3, GET3, GLB1L2, GLCCI1, GLTP, GMIP, GNA13, GNA14, GNAI2, GNL3, GPHN, GPIHBP1, GPX7, GRN, GSTM1, GSTM2, GSTM3, GTF2F2, H2AC20, HAUS4, HEY1, HIGD1B, HIGD2A, HLX, HNMT, IER5L, IFI30, IFI35, IFNGR2, IFT22, IGSF5, IMPDH2, IQGAP2, IRAK2, ITGA9, ITGB6, ITGB8, JAM2, KBTBD3, KCNIP4, KDELR2, KDR, KIF12, KIF16B, KIF21A, KIN, KLHL12, KLK1, LGALS1, LGALS3BP, LGALS9, LGI2, LIN7C, LITAF, LIX1L, LPP, LRBA, LRP10, LRP6, LRRC1, LRRC20, LRRC28, LRRC66, LTV1, LY6E, MAMLD1, MAN1C1, MAP3K8, MAPK3, MARCKSL1, MCTS2, MED10, MET, MEX3B, MEX3D, MFGE8, MFNG, MGAT4A, MGAT5B, MGP, MMP11, MMP14, MND1, MOB3A, MPHOSPH6, MPND, MRPL2, MRPL34, MRPL36, MRTFA, MUSTN1, MVB12A, MYADM, MYC, MYCBPAP, MYCT1, MYO6, NDST3, NEDD8, NEK6, NEO1, NEXN, NFATC1, NFKBIA, NFKBIB, NGF, NHP2, NID1, NKAIN1, NMRK1, NMT1, NNT, NOXO1, NOXRED1, NPC1, NPC1L1, NR4A3, NRM, NSA2, NSDHL, NT5C, NTF3, NTRK2, NUAK1, NUCB2, NUMB, OLFM4, OSBPL6, OSBPL9, OTUB1, OXSR1, P2RY6, PAK1IP1, PANK1, PAPPA, PAQR5, PCDHB15, PCGF5, PCM1, PCMTD1, PCMTD2, PDGFD, PDGFRA, PDIA5, PF4, PGAM1, PGS1, PHLDA3, PI4K2A, PITPNM1, PLA2G15, PLCB2, PLD3, PLEKHJ1, PLK2, PLK3, PLXDC1, PMF1, POLB, POLR1D, POLR2J, PON2, POP4, PPP1R14B, PRAF2, PRELID1, PRG2, PRKAR2B, PRR13, PSMA5, PSMB5, PSMC4, PSMC5, PTGER3, PTGER4, PTS, PVR, RAB20, RAB24, RAB31, RAB32, RABAC1, RARB, RARRES2, RASSF10, RASSF5, RASSF9, RB1CC1, RCE1, RCN3, RDX, REEP5, RFTN1, RGS10, RGS9, RHBDF2, RHOC, RIPK3, RMND5A, RNF122, RNF19B, RNH1, RNPS1, RPL32, RPLP0, RPRM, RPS26, RPS9, RRAS, RUNX1, S100A16, S100A6, S100G, SBNO2, SCIN, SCPEP1, SCRN3, SEL1L3, SELP, SERF2, SERPING1, SFR1, SH2D4A, SH3KBP1, SHANK2, SHISA5, SHMT2, SLC16A2, SLC25A1, SLC25A43, SLC26A2, SLC30A9, SLC35D2, SLC35F2, SLC4A9, SLC61A1, SLC75A1, SLC9A5, SLIT2, SMDT1, SMIM3, SNAI2, SNRNP25, SNRPC, SNX29, SNX3, SOWAHB, SOX17, SOX18, SOX7, SPTBN5, SRF, SRM, SRR, SRSF9, SSNA1, SSR2, STAP2, STARD8, STAT3, STX11, SYNE1, SYNGR2, SYT17, TAF9B, TAGLN2, TAPBP, TBC1D19, TBC1D2B, TBCB, TCIRG1, TEK, TENT5A, TGIF1, THBS1, TIMM13, TINAGL1, TLDC2, TMED10, TMEM138, TMEM158, TMEM160, TMEM18, TMEM252, TMEM38B, TMEM47, TMEM64, TMEM86B, TMX2, TNFRSF10B, TNFRSF4, TPCN2, TRAF3, TRAFD1, TRIM47, TRIM8, TSPAN12, TSPAN13, TSPAN17, TSPO, TTLL12, TTYH2, TUBG1, TWIST1, TXNDC5, UACA, UBALD2, UBE2L6, UBL7, UBQLN2, UBTD2, UBXN2B, UNC13C, UQCRC1, UQCRQ, VCF1, VEPH1, VMA22, VPS28, VPS37C, VSIG10L, WARS1, WDR82, WWP1, XPA, XRCC5, XTBD1, YIF1A, YIF1B, ZBTB10, ZBTB42, ZDHHC4, ZFP36L2, ZMAT5, ZMYM5, ZNF423, ZYX
Column: Table_5.xlsx-MEGENA_Modules-Glom-MEGENA_gen2_Modules_NZM2328_Glomerulus
Caption: gene overlap with curated gene signatures as well as gene ontology (GO) terms ( **Supplementary Table 5**)  Click here for additional data file

Genes (282): ABHD4, ACTN4, ACTR6, ADAMTS1, ADAMTS9, ADD2, ADRA2C, AGPAT4, AKT1, ALDH2, ANKRD13A, ANKRD52, ANXA2, ANXA6, AOC1, AP4S1, AP5M1, APELA, APOO, ARHGEF37, ARL5A, ARL8A, ARL9, ARRDC1, ASXL3, ATF7IP, ATG2A, ATP1B3, ATP2A2, BABAM1, BBIP1, BEX3, BIN3, BIRC2, CAAP1, CACNB3, CAMKK1, CAPSL, CARM1, CASTOR1, CCDC167, CCNC, CCND3, CCNG1, CDH3, CDH5, CDK10, CEP112, CEP70, CETN2, CFAP210, CFL1, CHST1, CITED2, CLDN15, CLU, CMIP, CNTLN, CORO1C, COX17, COX20, CRIP2, CRY1, CYGB, CYSLTR2, DAGLA, DEFB114, DESI2, DHRS1, DISP1, DMAC2L, DOK1, DPP3, DRAM2, E2F5, EEF1AKMT2, EEF2, EGLN1, EIF3M, EIF4E, ELK3, ELOVL5, EMC2, EMCN, ENDOU, EPHA7, EPM2AIP1, EPOR, ERGIC2, ESS2, ETS2, F2RL1, FADS1, FADS3, FAM171A2, FAM171B, FAM229B, FASN, FBXL6, FLNA, FLT4, FMO5, FURIN, GALNS, GHITM, GIT1, GJA5, GLO1, GOLPH3L, GP5, GPCPD1, GPX8, GRAMD1A, GRAP, GRINA, GRK6, GTF2H3, H2BC21, HAVCR1, HERPUD1, HILPDA, HINT3, HMGA1, HPGD, HSPA4, HSPG2, HYAL2, ICE2, ID1, IER3, IFRD1, IGFALS, IL17C, IMMP1L, INMT, IRAK4, ITFG1, ITGB3BP, JAG1, KCTD5, KIF5B, KIZ, KRT19, KSR1, LAMC1, LDLR, LFNG, LIMK1, LLGL1, LMCD1, LMF2, LOXL2, LRG1, LRRC4, LRRC8A, LY96, LYRM9, LZTFL1, MAFB, MAP6, MARS2, MCAM, MCEE, MED16, METTL15, MKKS, MKNK2, MKRN2OS, MLH3, MOCS2, MPV17L2, MRPL42, MRPL54, MRPS33, MSMO1, MSMP, MT-ND2, MTCP1, MYH10, MYH9, MYO9B, N4BP3, NAIF1, NAP1L1, NARS1, NDUFB5, NECTIN3, NET1, NEU1, NLGN2, NOP10, NOSTRIN, PARP3, PCIF1, PIANP, PIGS, PLXNB2, PNPLA2, POFUT2, POLR1H, POR, POU5F2, PPP1R3C, PREP, PRRG1, PSTK, PXDN, RAB43, RAB4B, RABL3, RAMP3, RANBP6, RBBP7, RCC2, RELA, REPIN1, RHOB, RMDN1, RNF40, RNPC3, ROBO1, ROBO4, RP9, SAMD5, SAP25, SCAMP3, SCOC, SEC24D, SEC62, SEMA6B, SETD1A, SFN, SFXN4, SGTA, SH3GL1, SHARPIN, SKA2, SLC23A2, SLC25A20, SLC2A1, SLC6A9, SMAD1, SPP1, SPRY1, SQLE, SRSF4, ST3GAL6, STUB1, STXBP1, SULF2, SYNJ2BP, TESK1, THEM6, TLN1, TMEM259, TMEM43, TNFAIP1, TPGS2, TPK1, TPPP3, TRAM2, TRIP10, TRPC6, TRPV4, TSPAN6, TSPAN8, TSPYL5, TSSC4, TTC14, TUBB2A, TUBB4B, TUBG2, UNC5B, USP27X, VPS37A, WDR1, YJU2, YME1L1, ZC3H12A, ZDHHC23, ZMIZ1, ZNRF4
Column: Table_5.xlsx-MEGENA_Modules-Glom-Unnamed_1
Caption: gene overlap with curated gene signatures as well as gene ontology (GO) terms ( **Supplementary Table 5**)  Click here for additional data file

Genes (72): ACMSD, AFTPH, ATAD1, ATP13A3, ATP6V1D, ATRX, BTAF1, C1GALT1C1, CALCRL, CAPZA2, CASD1, CLTC, CSDE1, CSE1L, CUL2, CUL3, DDX6, DLD, DNAJC13, EIF4A2, FBXO11, FNBP1L, FUT8, GCA, GDI2, GDPD3, GK, HMGCS1, HNRNPA2B1, HNRNPU, HS6ST1, IVNS1ABP, JMJD4, LCAT, MAFF, MATR3, NAA15, NUPR1, OGT, OLFM1, ORC4, PAIP1, PCDHB7, PLN, PLPPR2, PNN, PPIP5K2, PSPC1, RAD21, RANBP2, RASA1, ROCK1, RPE, SACM1L, SCFD1, SKIC3, SLMAP, SMCHD1, SMIM10L1, SNX13, STAG2, STRAP, STT3A, TARDBP, TBC1D32, TMX3, UAP1L1, USP9X, UTP4, VPS13A, VPS35, XPO1
Column: Table_5.xlsx-MEGENA_Modules-Glom-Unnamed_2
Caption: gene overlap with curated gene signatures as well as gene ontology (GO) terms ( **Supplementary Table 5**)  Click here for additional data file

Genes (70): ABCD3, ADAMTS5, ADGRF5, AFG1L, ANKRD28, ATL3, B3GLCT, BORCS7, CAND1, CCDC117, CD200, CERT1, COG3, CTNNA1, CYP24A1, DDX3X, DDX5, EMC9, EML5, ENOX2, EPC2, ERICH1, EXOC5, FXR1, GIMAP4, GLS, GNAI3, GTF3C3, HACD2, HAX1, HNRNPM, HOXA5, HSPA9, IL13RA1, IPO7, IREB2, IWS1, KLHL24, LARP7, LCMT1, LIFR, MAT2A, MCUR1, MDM4, NBEA, NCKAP1, PANK3, PDHA1, PDK3, PHPT1, PPP1CB, PREX2, PROS1, RAB1A, RPP25L, RWDD4, SASS6, SON, SPRR2B, STRN3, TAPT1, TJP1, TM4SF1, TM9SF3, TOP2B, TUBA4A, USP24, USP47, YES1, ZBTB44
Column: Table_5.xlsx-MEGENA_Modules-Glom-Unnamed_4
Caption: gene overlap with curated gene signatures as well as gene ontology (GO) terms ( **Supplementary Table 5**)  Click here for additional data file

Genes (18): CR1L, ETAA1, FAM133B, HIGD1A, IFITM1, MBLAC1, MIA2, MOSPD2, NKAP, NMI, PLAAT3, PPP1R9B, RBM46, RNF168, SARNP, SFT2D2, SLC5A1, ZCRB1
Column: Table_5.xlsx-MEGENA_Modules-Glom-Unnamed_5
Caption: gene overlap with curated gene signatures as well as gene ontology (GO) terms ( **Supplementary Table 5**)  Click here for additional data file

Genes (41): ABCE1, ADA, AGFG2, ANTXR1, BLOC1S3, CAPRIN1, CLDN11, DNTTIP1, ENSA, FAM20A, GNB4, GTSF1L, HEMK2, HOXC10, HSPD1, HTRA4, IFT27, IRAK1BP1, IZUMO4, MXRA8, NMB, NOP14, NOP53, PRKAB2, RGCC, RGS2, RHOJ, RPL31, RSPO3, SLC25A30, SLC30A6, SPCS2, ST13, TBC1D7, TFRC, TMEM140, TRIL, TRMT112, UBQLN3, UQCC3, YPEL3
Column: Table_5.xlsx-MEGENA_Modules-Glom-Unnamed_6
Caption: gene overlap with curated gene signatures as well as gene ontology (GO) terms ( **Supplementary Table 5**)  Click here for additional data file

Genes (130): ACOD1, ACP2, ADAM12, ADAP1, ADCY7, ATP1A3, ATP6V1B2, B4GALT5, BACH1, BATF, BCKDHB, BCL3, BCL6B, BTG1, BTG2, CALML4, CCDC50, CCDC88C, CCL2, CD300LB, CD302, CDC42EP2, CH25H, CLEC4D, CSF2RB, CSF3R, CTNNAL1, CTSA, CTSZ, CXCL1, DCAF6, DCUN1D2, DENND4B, DRAM1, F10, FCGR2B, GBP2, GPR132, GPR137B, GPR62, GPR84, GRB2, H2AC21, HCLS1, HMOX1, IKBKE, IL10RB, IL17RA, IL1RN, IL36R, IRAK3, IRF5, ITGAL, KLKB1, LAT2, LDLRAD3, LPCAT2, LPXN, LRRC25, LSMEM1, MAPKAPK3, MCEMP1, MEFV, MICALL2, MMP9, MOB2, NADK, NCAM1, NCF1, NCF2, NCF4, NEBL, NFAM1, NFKB1, NFKB2, NLRC4, NLRP3, NOD2, NOS2, NRP2, NUFIP1, ORAI2, PANX1, PELI2, PID1, PIK3R5, PLAGL2, PLEKHO2, PLXND1, PPP4C, PRKCD, PSD4, PSTPIP2, PTGIR, PTP4A3, PTPN1, PTPRJ, RASA4, RAVER2, RELB, RGS19, RNF149, RNF26, RRAD, RUNX3, SH2B2, SH3BP2, SH3PXD2B, SLAMF8, SLC15A3, SLC2A6, SLC38A1, SLC5A3, SMO, SNX18, SPATA13, ST3GAL4, STING1, STK17B, SVOPL, TANK, TBC1D9, TGM2, TLR2, TM4SF19, TMEM176A, TNIP3, TRAF1, VSIR, ZMYND15
Column: Table_5.xlsx-MEGENA_Modules-Glom-Unnamed_7
Caption: gene overlap with curated gene signatures as well as gene ontology (GO) terms ( **Supplementary Table 5**)  Click here for additional data file

Genes (351): ABCC9, ABHD6, ABI3, ABLIM3, ABRACL, ACADSB, ACE, ACER3, ADAM8, ADGRE1, ADORA2B, ADRB2, AIF1, ALDH1A2, ALG14, ALOX5AP, ALPK1, ANO1, AP3S1, APBB1IP, APOBEC1, ARHGAP30, ARHGAP9, ARHGDIB, ARHGEF12, ARHGEF18, ARL5C, ATP8B4, B2M, B4GALNT1, B4GALT6, BANK1, BCL6, BST2, BTK, C1QA, C1QC, C3, C3AR1, CABLES1, CALHM6, CCL3, CCL4, CCL8, CCR5, CD244, CD274, CD300A, CD300E, CD300LD, CD37, CD4, CD40, CD44, CD52, CD53, CD68, CD69, CD72, CD74, CD86, CEACAM1, CEBPA, CHRNA7, CHRNB1, CIITA, CKLF, CKS2, CLEC4E, CLEC6A, CLIC5, CNIH4, COL18A1, CORO1A, CORO1B, CREB3L2, CSF1, CSF1R, CSF2RA, CTSC, CTSE, CTSS, CX3CR1, CXCL10, CXCL16, CXCL2, CYBA, CYBB, CYRIA, CYRIB, CYTH4, CYTIP, DAAM2, DCTD, DDX43, DENND1C, DOCK2, DOK3, DONSON, DTX3L, EFCAB7, EFR3B, EMB, ENO3, ENPP4, EOMES, EVL, EYA1, F2RL3, FABP4, FAP, FAR2, FBLL1, FCER1G, FCGR1A, FCRL1, FCRL5, FGR, FMNL1, FPR1, FPR2, FUT4, FYB1, GALC, GALNT7, GBP3, GBP4, GLA, GLIPR1, GLIPR2, GNA15, GNGT2, GPAM, GPR141, GPR65, GRK3, GSAP, GSDMD, GYG1, H3C10, HAVCR2, HCK, HCST, HEXB, HHEX, HPGDS, HSPA12A, ICAM1, ICOSLG, IFIH1, IFNAR2, IGSF6, IKZF1, IL10RA, IL12RB2, IL18BP, IL1B, IL2RB, IRAG2, IRF8, IRS1, ITGAX, ITGB2, JAM3, JUNB, KANK1, KCNAB2, KCNK5, KIT, KLHL32, KRAS, KREMEN1, KRT7, KRT80, LACC1, LAIR1, LCP1, LGR4, LILRA5, LILRA6, LRPAP1, LTB, LYL1, LYST, MAN1A2, MAP3K20, MARCKS, MAST4, ME2, MED12L, MEOX1, MICAL3, MME, MMP12, MNDA, MPEG1, MRPL52, MS4A4A, MS4A7, MTCL1, MYL7, MYO1G, NCK2, NCKAP1L, NELL2, NEURL3, NFKBIZ, NOCT, NPM3, NPR1, NR1D1, NR4A1, NUP210, NXN, OTULINL, PALMD, PARP14, PARP8, PARVA, PARVG, PEG3, PIGU, PIK3AP1, PIK3CD, PIK3CG, PILRA, PIP4K2A, PKP4, PLAC8, PLAT, PLCG2, PLEK, PLEKHH2, PLXDC2, PNO1, PNP, PODXL, POSTN, POU2F2, PPARG, PPFIBP2, PRCP, PRKCB, PSMB10, PSMB8, PSMD10, PTAFR, PTGS2, PTK2B, PTPN3, PTPN6, PTPRC, PTPRE, PYGL, RAB3B, RAC2, RAP1B, RASSF4, RBMS3, REL, REXO2, RGS1, RHOG, RILPL2, RIN2, RIPK2, RNF213, RPS6KA1, S1PR5, SAMD12, SAMHD1, SAMSN1, SAP30, SASH1, SASH3, SCD5, SCIMP, SELE, SEMA3E, SERPINI1, SHTN1, SIAH2, SIGLEC1, SKAP2, SLA, SLC11A1, SLC15A4, SLC16A10, SLC39A10, SLC9A9, SMAD9, SMPDL3B, SMS, SNX10, SNX24, SOAT1, SORL1, SORT1, SP140, SPARCL1, SPI1, SPINT1, SRGAP1, STAP1, STK10, SULF1, SYDE2, SYK, SYT9, TAP1, TAPBPL, TBPL1, TGFBR1, THEMIS2, TICAM2, TIFAB, TIPE1, TIPE2, TIPIN, TLR1, TLR4, TLR9, TMA16, TMEM204, TMEM219, TMTC1, TNF, TNFAIP3, TNFRSF1B, TNFSF15, TOB1, TRABD2B, TRAF3IP3, TREML4, TRPS1, TSPAN5, TYROBP, UBE2F, UBXN7, USP13, UTRN, VAV3, VCAM1, VMP1, VRK2, WAS, WSB2, WT1, ZBP1, ZC3H12D, ZEB2
Column: Table_5.xlsx-MEGENA_Modules-Glom-Unnamed_8
Caption: gene overlap with curated gene signatures as well as gene ontology (GO) terms ( **Supplementary Table 5**)  Click here for additional data file

Genes (30): ABCG1, ADAM19, ALDH6A1, ARHGAP32, CD200R1, CENPN, CTSB, FAM13A, FCHSD2, FOXS1, GEN1, GNPTAB, GRK2, GUSB, HOXC8, LMO7, M6PR, MCM3, MFSD1, NDC1, PARD6G, PIMREG, PLTP, PREX1, PSAP, RORA, SELENBP1, SLC18B1, SLC43A2, TMEM182
Column: Table_5.xlsx-MEGENA_Modules-Glom-Unnamed_9
Caption: gene overlap with curated gene signatures as well as gene ontology (GO) terms ( **Supplementary Table 5**)  Click here for additional data file

Genes (59): ARL11, ATOX1, ATP2B4, BBS12, CALM3, CCDC80, CEBPZOS, COA7, COMMD4, EIF3H, FBXL7, GBA1, GDNF, GLMP, GSTO1, HSCB, HSD17B1, HSDL2, IFIT3, IFITM2, IFITM3, JUN, KRTCAP2, LAMTOR2, LSM12, LSM4, LXN, MAP7, NDUFS8, NINJ1, PABPC1, PARL, PHLDA1, POMP, PPIB, PPP1R11, PSMB2, PSMD8, PSME2, PSMG4, RAB8A, RPL14, RPL28, RPS11, SEC61B, SELENOW, SNAP29, SPINK8, SREK1, TALDO1, TMEM14C, TMEM86A, TRAPPC1, TRAPPC4, TSTD3P, TUFM, TXN, UBE2A, WDR83OS
Column: Table_5.xlsx-MEGENA_Modules-Glom-Unnamed_10
Caption: gene overlap with curated gene signatures as well as gene ontology (GO) terms ( **Supplementary Table 5**)  Click here for additional data file

Genes (22): ADCY4, ATP13A2, CCNE1, CTSD, EEIG2, ERBB4, FHL5, GPR176, H2AX, NID2, NT5DC2, PCDHB12, PTTG1, RPS6KA2, SIM1, SLC26A7, TCF19, TFDP1, THSD1, TSLP, TTYH3, UBE2QL1
Column: Table_5.xlsx-MEGENA_Modules-Glom-Unnamed_11
Caption: gene overlap with curated gene signatures as well as gene ontology (GO) terms ( **Supplementary Table 5**)  Click here for additional data file

Genes (53): ADCY1, ADRB1, ATP2A3, C4B, CAMK1D, CCDC86, CCL24, CD5L, CHST7, CIAO2A, CMPK2, CYB5D1, CYSLTR1, DHX58, DST, EXO5, FRMD6, GAPT, GINS1, GJB2, GPR18, GZMK, HEBP1, HEXA, IKZF3, IRF7, ITPRIPL1, JCHAIN, LPL, LY9, NME1, OAS2, P2RY14, PINX1, PRXL2B, PYCARD, RIGI, RORC, RTP4, S1PR4, SELPLG, SLAMF7, SLC12A2, SLC40A1, STARD3NL, STAT2, TAGAP, TBXAS1, TIMP3, TRPV2, TTC33, UBE2D1, USP18
Column: Table_5.xlsx-MEGENA_Modules-Glom-Unnamed_12
Caption: gene overlap with curated gene signatures as well as gene ontology (GO) terms ( **Supplementary Table 5**)  Click here for additional data file

Genes (74): ABCC5, ABHD12, ACP5, ARHGEF28, BBS2, BST1, CFB, CLEC1B, CMKLR1, CST7, DUSP2, EHD1, ELMO1, EMILIN2, FERMT3, FZD8, GABARAPL1, GDF5, GPX1, GUCY1B1, H4C4, HMGCS2, HNRNPAB, HP, HSPA1B, IFNAR1, IL10, IL21R, INSIG1, IP6K3, ITGAM, KCNT2, LAMA4, MADCAM1, MAL2, MC4R, MSRB1, MYD88, MZB1, N4BP1, NARF, NHLRC1, NTN4, PACC1, PDCD1, PECAM1, PGRMC1, PIK3R3, PIK3R6, PKP2, PLET1, PPRC1, PRDX5, PTPN7, PTPRD, RAB8B, RALB, RALGDS, RGS16, RND1, SAT2, SLC39A4, SLC51B, SLC7A11, SLPI, STEAP2, SUSD2, TNFRSF18, TREM1, TRPC1, TRPM3, TUBB2B, WLS, ZFP57
Column: Table_5.xlsx-MEGENA_Modules-Glom-Unnamed_13
Caption: gene overlap with curated gene signatures as well as gene ontology (GO) terms ( **Supplementary Table 5**)  Click here for additional data file

Genes (27): ARL8B, ATF7IP2, CCL5, COA3, CTSH, DDX60, GBP7, GRAP2, IL18, IRF4, IRGM, ISG15, MAP4K1, NAAA, NPY1R, PLBD1, PPT1, PSMB9, PYHIN1, RNF130, SFT2D1, SP100, TESPA1, UBD, USP54, WDFY4, XAF1
Column: Table_5.xlsx-MEGENA_Modules-Glom-Unnamed_14
Caption: gene overlap with curated gene signatures as well as gene ontology (GO) terms ( **Supplementary Table 5**)  Click here for additional data file

Genes (66): ABCD1, ACSS3, ACTB, ACTG1, ADAMTS16, ADAMTS7, ADPRH, APLN, APOLD1, ARHGAP25, ARPC4, ARRB2, AUNIP, CAMKK2, CDK2, CFH, CFHR2, CLOCK, COLEC12, CTDNEP1, EPDR1, ETV6, EXOC3L1, FES, FXYD5, HTR1B, IER2, LRRC8B, LSM2, LTC4S, MAN2B1, MCTP2, MEX3A, MTHFD2, NEURL2, NFKBIE, P2RX1, PDGFB, PDLIM1, PFN1, PLAUR, PPP1R18, PPP2R3A, RASA3, SDHAF1, SH3BGRL3, SH3BP1, SLC25A24, SLC39A1, SLC8B1, SRGN, TAOK3, TENT5B, TGFB1, TMEM123, TMEM176B, TMEM192, TNFRSF1A, TNIP1, TUBA1A, TUBA1B, UCHL1, UNC93B1, VASP, VCL, ZNRD2
Column: Table_5.xlsx-MEGENA_Modules-Glom-Unnamed_15
Caption: gene overlap with curated gene signatures as well as gene ontology (GO) terms ( **Supplementary Table 5**)  Click here for additional data file

Genes (144): ABAT, AK1, ALAD, AMPH, ANGPTL2, ARHGAP24, ARHGEF15, ASB15, ATP5MC1, ATP6V0E1, BAMBI, CCNB1IP1, CD2AP, CD300LF, CD80, CD84, CD93, CENPH, CEPT1, CFP, CHCHD10, CISD1, CLDN5, CLIC3, COBLL1, COL3A1, COLGALT2, CORO2B, CRB2, DACH1, DCXR, DDHD1, DDIT4L, DDN, DIPK1A, DLL4, DOCK11, DTNA, E2F2, EDNRB, EFNA1, EFNB1, EGFL6, ELL2, EPN3, EPSTI1, ERBB2, EZH2, FA2H, FABP5, FLRT1, FLT1, FXYD4, GDA, GDPD5, GGT5, GPR35, H2AZ1, HIPK2, HOXB4, HOXC4, IL1A, INSRR, ITGB5, KCNJ5, KLHL6, LGALS4, LIN9, MAGI2, MAPT, MICU1, MLKL, MPP3, MSR1, MTSS1, MYO5A, MYO5B, MYOM2, NECAB3, NPHS1, NPR3, NRP1, NSF, NTNG2, P2RY12, PARD3B, PCBD1, PCNA, PCSK5, PDK2, PITPNC1, PKNOX2, PLIN2, PLPPR4, PLXNB1, PRR15, PRR5, PTCH1, PTH1R, PTPN13, PTPRO, PTPRU, RAB10, RAB29, RASL12, RCAN1, RERE, RHPN1, RNPEP, ROBO2, RP2, RRAGA, SCHIP1, SEMA5A, SEMA6A, SERPINB8, SGIP1, SHISA3, SLC22A17, SLC2A12, SLC2A4, SLC37A2, SLC38A4, SLC6A8, SNCAIP, SNRK, SPIC, ST3GAL3, TCF21, TFEC, TK1, TMEM150C, TNFRSF11A, TOP1MT, TRAM1, TSPAN15, TSPAN3, USHBP1, VANGL1, VDR, VEGFA, VSIG2, WIPF3, ZNRF3
Column: Table_5.xlsx-MEGENA_Modules-Glom-Unnamed_16
Caption: gene overlap with curated gene signatures as well as gene ontology (GO) terms ( **Supplementary Table 5**)  Click here for additional data file

Genes (76): ACSL5, ADORA2A, AREG, ARHGAP4, BAZ1A, BLVRA, BMP15, BNIP3, CCL7, CD55, COL15A1, CTSL, CXCL9, CYFIP2, CYP20A1, DSE, ELF4, EPHB1, EPS8, ERC2, EREG, FOXN2, FRMD4B, GDPD1, GIMAP5, GM2A, H2BC12, HPSE, HRH2, HVCN1, IL27RA, IL2RG, IRF1, ITGA8, MALT1, MAP3K7CL, MCOLN2, MFSD2B, MILR1, NDN, NFKBID, NR1H3, NRROS, P2RY13, PDYN, PGM5, PIK3C2B, PLCL2, PPM1F, PRKAA2, PRRT4, RAP1GAP2, RAPH1, RASGRP4, RBM24, RERGL, RIPOR2, SEMA4D, SIRPA, SLAMF6, SLC7A8, SOD2, SOX4, SPN, SPON2, STMN2, STOM, SYTL5, TMC3, TMEM106A, TNFRSF14, TNFSF10, TSPAN32, UBASH3B, UPP1, ZC3HAV1
Column: Table_5.xlsx-MEGENA_Modules-Glom-Unnamed_17
Caption: gene overlap with curated gene signatures as well as gene ontology (GO) terms ( **Supplementary Table 5**)  Click here for additional data file

Genes (44): ADCY6, AIM2, ARHGAP15, CASP1, CASP4, CCDC88A, CCR2, CD180, CD22, CD48, CD83, CDH1, CLEC12A, CLEC2D, DNASE1L3, EVI2A, FAM111A, FCMR, GAS7, GMFG, HFE, HGF, ID2, LGALSL, LST1, MGAT2, MIS18A, NAT14, NUP37, PCDH17, PLXNC1, PPIH, RASGEF1B, RNASE6, SCG5, SLAMF9, SLC46A3, SNX5, SP110, TLR8, TMED5, TMSB4X, TPCN1, TTLL4
Column: Table_5.xlsx-MEGENA_Modules-Glom-Unnamed_18
Caption: gene overlap with curated gene signatures as well as gene ontology (GO) terms ( **Supplementary Table 5**)  Click here for additional data file

Genes (110): ABCC3, ACOT9, ADAP2, AEBP1, AIDA, AP1S2, APOE, APRT, ARHGAP28, ARVCF, ASF1B, ASTN2, ATP8A1, BLM, C5AR1, CACNA1G, CACNA2D2, CAVIN2, CD47, CDC14A, CLIC1, CSK, CYTH3, DIAPH1, DMPK, DPEP2, DUSP15, DYNC1I1, DYNLL2, EPB41L5, FAM184A, FAM222A, FGD3, FLNB, FRAS1, FXYD6, GCNT2, GFPT2, GLRX, GOLIM4, GRIN3A, GRIP1, HEY2, IL1R1, IQGAP1, KCNMB1, KLF12, LCTL, LEPR, LGALS3, LRRC49, LY75, MAN2A1, MBNL3, MCC, MCM6, MCUB, MRC1, MRC2, MSN, MYO1D, NBAS, NGB, NIBAN1, NIPSNAP3B, NPC2, NRIP2, OPTN, PALS1, PARP4, PDE1B, PLAU, PLCE1, PLEKHA5, PNPLA7, PPIL6, PPP1R14A, PTPN22, R3HDML, RAB6B, RAPGEF4, RASGRF2, RASSF2, RGS6, RPL7L1, S100A4, SGPL1, SH3BGRL2, SLC31A2, SLC7A6, SLC9A7, SNTB1, SNX31, SPATS2L, ST6GALNAC3, STARD5, STK26, SYT15, TBC1D8, TET1, THSD7A, TM6SF1, TSHZ2, TUBB, TUBB6, TXNRD1, UQCC1, VTCN1, VWA8, ZMAT4
Column: Table_5.xlsx-MEGENA_Modules-Glom-Unnamed_19
Caption: gene overlap with curated gene signatures as well as gene ontology (GO) terms ( **Supplementary Table 5**)  Click here for additional data file

Genes (33): ANTXR2, ARHGAP12, BIRC3, DENND4A, DOCK4, EID3, FAM3C, GADD45A, HSPA1A, INPP5D, MGAT5, MICU2, NARS2, NAT2, NEK1, NLK, NPAS2, NPHS2, PAK1, PCDHB11, PFN3, PPP1R14C, PSMA6, RAPGEF5, RBM3, SIK1, SPATA24, SPATS2, TAAR2, TDRD5, TMEM14A, TTC39B, UPRT
Column: Table_5.xlsx-MEGENA_Modules-Glom-Unnamed_20
Caption: gene overlap with curated gene signatures as well as gene ontology (GO) terms ( **Supplementary Table 5**)  Click here for additional data file

Genes (31): AIF1L, ARHGEF26, C1QTNF1, COL4A3, COL4A4, DLG5, DSP, ECSCR, EFNB2, ELMO2, ERLIN2, EZR, FGFR2, GPC1, ICOS, ITGA3, ITK, ITPR3, LPAR4, LRRC55, LUM, OGDH, PLPP1, PRKD1, SDC4, SLC28A2, SLC41A2, ST6GAL1, TSPAN2, TXNIP, UNC13B
Column: Table_5.xlsx-MEGENA_Modules-Glom-Unnamed_21
Caption: gene overlap with curated gene signatures as well as gene ontology (GO) terms ( **Supplementary Table 5**)  Click here for additional data file

Genes (21): ABI3BP, ADGRL3, CLEC5A, DGKB, EEF1E1, GOLT1B, GRK5, GSR, KLHDC1, KPNA2, LDHA, LGMN, MAPKAPK2, MCM4, PDE5A, SLC25A27, STXBP4, TRPC4, UNC5C, UPK1B, ZBTB20
Column: Table_5.xlsx-MEGENA_Modules-Glom-Unnamed_22
Caption: gene overlap with curated gene signatures as well as gene ontology (GO) terms ( **Supplementary Table 5**)  Click here for additional data file

Genes (48): ACOT1, ARL4D, AZIN1, CAPZA1, CCRL2, CD34, CEMIP2, CTDSPL, CYP2R1, ETFBKMT, EZH1, FOXC2, FZD4, HOXA6, HOXA9, IDS, ITGA4, KCNF1, LTBP4, LYN, MGLL, MOB1A, MORC3, NABP1, NFE2L2, PALLD, PDGFRB, PHF1, POLA1, PRELP, PTPN2, RAP1A, RASL11B, RBMS2, SAT1, SESN1, SH2D4B, SH3BGRL, SHROOM2, SLC1A4, SLC25A35, SMIM15, SPIRE1, TMEM108, TMX1, TPD52, TPP2, ZBTB7C
Column: Table_5.xlsx-MEGENA_Modules-Glom-Unnamed_23
Caption: gene overlap with curated gene signatures as well as gene ontology (GO) terms ( **Supplementary Table 5**)  Click here for additional data file

Genes (23): ANKS1B, ATOSA, CCDC3, CEP126, FECH, GABRB1, GDPD2, GIMAP7, GK5, H2BC9, IGF2R, KCNMA1, LIMS2, PDGFC, PTEN, RAB3A, RBL1, RCAN2, RTN4RL1, TAB1, TFDP2, UFSP1, ZDHHC14
Column: Table_5.xlsx-MEGENA_Modules-Glom-Unnamed_24
Caption: gene overlap with curated gene signatures as well as gene ontology (GO) terms ( **Supplementary Table 5**)  Click here for additional data file

Genes (26): ACTR3, AGO4, API5, BZW1, CALU, DUSP16, EGR3, EIF2AK2, FAM3D, FBXL5, GALNT1, IL36G, KLF15, MORF4L2, NXPE3, PGK1, RAP2C, RHOA, RSPH9, SDCBP, SERP1, SP4, SPA17, SPPL2A, SPRED1, TMEM95
Column: Table_5.xlsx-MEGENA_Modules-Glom-Unnamed_25
Caption: gene overlap with curated gene signatures as well as gene ontology (GO) terms ( **Supplementary Table 5**)  Click here for additional data file

Genes (21): ALG8, ATG4A, CD3D, CD3E, CD3G, CD5, CD7, CD8B, GZMA, HAPLN1, IL7R, IRF9, JMY, LAT, NLRC5, RASAL3, SDF2L1, SELL, STAT1, STK4, TMEM229B
Column: Table_5.xlsx-MEGENA_Modules-Glom-Unnamed_26
Caption: gene overlap with curated gene signatures as well as gene ontology (GO) terms ( **Supplementary Table 5**)  Click here for additional data file

Genes (28): ACAA2, AJUBA, ARHGEF17, ARNT2, CDKN1C, CYSTM1, EPHX1, EXOC3L2, GALNT10, GAREM1, GATA3, HS3ST3A1, HTRA1, ILDR2, ISYNA1, KCTD12, KIRREL1, MYLIP, NPNT, NT5E, PDPN, PLPP3, PTPN14, PXDC1, SNX33, SYDE1, TBX3, TNS2
Column: Table_5.xlsx-MEGENA_Modules-Glom-Unnamed_27
Caption: gene overlap with curated gene signatures as well as gene ontology (GO) terms ( **Supplementary Table 5**)  Click here for additional data file

Genes (20): AGA, CIRSR, CPED1, ELFN1, ENPP5, FKBP7, FXYD1, GIN1, GJB4, IGFBP4, MBIP, MNAT1, NR2F2, QPCT, RAP1GDS1, TLCD5, TMEFF2, TRIQK, UPF3B, UQCC5
Column: Table_5.xlsx-MEGENA_Modules-Glom-Unnamed_28
Caption: gene overlap with curated gene signatures as well as gene ontology (GO) terms ( **Supplementary Table 5**)  Click here for additional data file

Genes (20): ACSM1, ARAP2, FMO1, GATM, GSTZ1, HSD3B2, LTBP2, MPZL2, OXCT1, PPP1R16B, PRDX3, PRODH, SELENOT, SLC16A12, SLC22A12, SLC26A1, SLC47A1, SLC5A12, SORD, UMOD
Column: Table_5.xlsx-MEGENA_Modules-Glom-Unnamed_29
Caption: gene overlap with curated gene signatures as well as gene ontology (GO) terms ( **Supplementary Table 5**)  Click here for additional data file

Genes (106): AADAC, ABCA13, ACAD11, ACAT1, ACE2, ACSS1, ACY1, ACY3, AK4, ALDH4A1, ALDH9A1, ALDOB, ANKRD44, APOB, ASPDH, CAT, CAV1, CHRNA4, CIDEB, CLRN3, CLTRN, CREB5, CRYZ, CUBN, DMGDH, DNAJC12, ENPP3, ENPP6, FABP7, FAM151A, FBP1, FXYD2, G6PC1, GALNT11, GCDH, GCNT1, GGT1, GPM6A, GPX3, HAAO, HABP2, HGD, HNF4A, HYKK, IDH1, IGSF11, KCNJ16, KMO, LMBRD2, LPAR3, LRAT, LRP2, LSM7, MEP1A, MIOX, MT-ND6, PAH, PAPSS2, PAQR9, PCK1, PGAP6, PHF19, PM20D1, PROM1, PTER, RANBP3L, RAP2A, RBP1, RDH16, RETSAT, SLC10A5, SLC12A3, SLC13A1, SLC17A1, SLC17A3, SLC1A1, SLC22A1, SLC22A2, SLC22A5, SLC22A6, SLC23A1, SLC25A10, SLC25A15, SLC25A21, SLC27A2, SLC2A2, SLC34A1, SLC35E3, SLC3A1, SLC44A4, SLC4A4, SLC5A8, SLC7A9, SLC9A3, SOD3, SPP2, SUCLG2, SUCNR1, TMEM116, TMT1B, TRDMT1, UGT3A1, UGT3A2, UPB1, VIL1, WDR74
Column: Table_5.xlsx-MEGENA_Modules-Glom-Unnamed_30
Caption: gene overlap with curated gene signatures as well as gene ontology (GO) terms ( **Supplementary Table 5**)  Click here for additional data file

Genes (56): ADHFE1, ADTRP, ANGPT1, ARSK, ASPA, BDH2, BSND, CLDN10, CRYGS, DAB2, ESRRG, FAHD1, GALM, GC, GRTP1, GYS2, HADH, HAO2, HIBADH, KCNJ1, LYPLAL1, MDH1, MTHFD1, MYO9A, NAT8, NR1I4, NT5C3A, PDE7B, PDZK1, PECR, PGF, PHKB, PHYH, PLEKHA6, PLS1, PRLR, PRPS2, SDCBP2, SEMA6D, SLC16A4, SLC16A7, SLC19A3, SLC25A36, SLC37A4, SLC67A1, SLC8A1, SMIM22, SMIM24, SUCLG1, SUGCT, SULT1C2, TINAG, TMEM139, TPMT, TTR, YAE1
Column: Table_5.xlsx-MEGENA_Modules-Glom-Unnamed_31
Caption: gene overlap with curated gene signatures as well as gene ontology (GO) terms ( **Supplementary Table 5**)  Click here for additional data file

Paper: PMC10016352 (part 1 of 3)
